Paper: PMC12587615
Gene lists read by software from the paper's tables and supplementary files (Rummagene). Names were converted to human gene symbols, whatever the organism studied; row order is not kept.

Column: 12964_2025_2480_MOESM2_ESM.docx-1-Gene
Genes (14): BNIP3, CA9, COPS5, DDIT4, HK2, MAP3K1, PDK1, PFKFB3, PFKFB4, PFKP, SLC16A3, TNKS, TNKS2, TXNIP

Column: 12964_2025_2480_MOESM3_ESM.xlsx-Cts-Target
Genes (89): ACTB, ADM, ADORA2B, ALDOA, ANGPTL4, ANKRD37, ANXA2, APEX1, ARNT, ATR, B2M, BHLHE40, BLM, BNIP3, BNIP3L, BTG1, CA9, CCNG2, COPS5, CTSA, DDIT4, DNAJC5, EDN1, EGLN1, EGLN2, EGR1, EIF4EBP1, ENO1, EPO, ERO1A, F10, F3, FOS, GAPDH, GBE1, GPI, GYS1, HIF1A, HIF1AN, HIF3A, HK2, HMOX1, HNF4A, HPRT1, IER3, IGFBP3, JMJD6, LDHA, LGALS3, LOX, MAP3K1, MET, MIF, MMP9, MXI1, NAMPT, NCOA1, NDRG1, NFKB1, NOS3, ODC1, P4HA1, P4HB, PDK1, PER1, PFKFB3, PFKFB4, PFKL, PFKP, PGAM1, PGF, PGK1, PIM1, PKM, PLAU, RBPJ, RPLP0, RUVBL2, SERPINE1, SLC16A3, SLC2A1, SLC2A3, TFRC, TP53, TPI1, TXNIP, USF2, VDAC1, VEGFA

Column: 12964_2025_2480_MOESM3_ESM.xlsx-siTNKS1-2_N_vs_SCR_N-Unnamed_8
Genes (5): CA9, DDIT4, MAP3K1, PFKP, SLC16A3

Column: 12964_2025_2480_MOESM3_ESM.xlsx-SCR_H_vs_SCR_N-Unnamed_1
Genes (21): ANGPTL4, ANKRD37, BHLHE40, BNIP3, BNIP3L, CA9, CCNG2, DDIT4, EGLN1, HK2, HNF4A, MXI1, NDRG1, P4HA1, PDK1, PFKFB3, PFKFB4, PGF, SLC2A1, SLC2A3, VEGFA

Column: 12964_2025_2480_MOESM3_ESM.xlsx-siTNKS1-2_H_vs_SCR_H-Unnamed_8
Genes (13): BNIP3, CA9, DDIT4, HK2, IGFBP3, LOX, MAP3K1, MXI1, PDK1, PFKFB3, PFKFB4, PFKP, SLC16A3
